Paper: PMC12313529
Gene lists read by software from the paper's tables and supplementary files (Rummagene). Names were converted to human gene symbols, whatever the organism studied; row order is not kept.

Column: 41564_2025_2068_MOESM6_ESM.xlsx-2_-_VZV-host_interactions-Host_prey_gene_name
Genes (885): PRSS12, AMER1, THOC3, SRSF7, SRSF8, BET1, ASH2L, KLHL26, TRIM41, DDX54, MTA3, BCL11B, PGAM5, PPIG, FBXL16, CNTN1, ABR, MRPS18A, DOCK7, ISY1, BCLAF3, CDK4, SAP130, MRPL22, MCM2, NF2, SRSF2, TCF20, ZNF219, ST7, CBX5, ATP7B, PPP2R2D, MRPL44, RNPC3, STX12, TRIM27, CBX1, PPP2CB, RPL35A, ZC3H14, RBBP7, WDR18, CETN3, SNRPD3, GATAD2B, RBM15B, SOAT1, SNIP1, SATB1, RING1, NENF, SGPL1, SCAI, URB2, MARK2, OSBPL3, MELK, YWHAQ, THAP12, IPO5, POLR3B, MAP4K3, KANK2, DNAJC16, MED24, MED6, MPHOSPH8, RPS12, DECR1, MCM4, NOL9, UBXN7, UTP3, MRPL1, MRPL52, MLLT10, HMG20A, POP7, FXR2, TUBA1B, BMI1, MTCL2, ZNF704, MRPL27, TPD52L2, MBD3, MKI67, MRPL39, MOV10, ERAL1, S100A9, RLF, PCM1, RCBTB2, ANAPC7, DDX50, ZNF512, RBMS3, MAP2, CAP1, SENP3, GRAMD1A, ZEB1, RPS14, UNC50, NKIRAS2, TRA2A, HPRT1, KIFAP3, UTP14A, DCAF13, EMD, ZNF280D, PSMB5, DHX35, ENO2, KLHL22, TUSC1, MED11, SPTY2D1, RET, FRMD3, KIF4A, MRPS18C, SRRT, SECISBP2, SREK1, EIF1AX, DNAJC9, ANAPC1, POGZ, CAMK2D, TRAF7, CHP1, MRPL45, SIPA1L2, TANC2, MRPS2, SULF2, NXF1, MAGOHB, SRRM1, MRPL14, GTF3C5, APC, ERLIN2, GTF3C6, LENG8, TFAP2D, ERCC6L, RCOR2, DYNC2I1, DLD, TUBA4A, MRPS11, TYMS, SIN3B, PCGF2, CDK2AP1, DENND4A, TRIM37, POLRMT, SYNPO, PLEKHA6, BAHCC1, PDLIM5, MRPL28, MPRIP, MRPS31, DDB1, URB1, NDUFA8, ATM, CABIN1, CDC27, ARHGEF28, KDM5A, GOLGB1, WDR47, GLYR1, ANKRD28, LSM2, KDM2B, CLASP1, FANCI, RRP1B, RUVBL2, CWC22, PNMA1, SAP18, MED8, KIF3C, HDGFL2, GTF2B, HDAC2, STOML2, DKC1, VGF, PPP2R2C, H2AC21, TRIO, KPNA6, ZBTB1, ZNF865, PRKDC, ALYREF, PWWP3A, RNPS1, MRPL18, TBC1D8, RPL6, PKP1, KDM7A, CRIPT, ZMYM3, NDUFV2, ZNF318, EHMT1, CPSF6, SLC39A7, MRPL4, DENND4C, HIRA, SIGMAR1, MGA, TAF1C, WIZ, MED1, DHX30, RALGAPA1, ARID4B, SUCLG1, PPP2CA, MLST8, RRP12, C12orf57, PIK3R3, CDC26, ING1, RPL4, TCP11L1, MRPS18B, TUBB2A, HGF, NT5E, CENPB, RBX1, DNAJA1, RNF2, CCDC86, MRPL3, FYTTD1, TEP1, RCC1L, MRPS6, NHEJ1, TRIM24, MRPL38, CTPS1, MED9, ZNF397, CPNE2, THOC7, H3-7, ZNF696, EPM2AIP1, RPS10, GTF3C1, C1orf35, CBLL1, GATAD2A, SMARCA5, TAF6L, ATP2A2, MRPS17, CPEB4, STMN2, PELP1, SRSF10, PC, KDM6B, ANAPC4, CLK2, VCP, PRP4K, MRPL42, CCSER2, MED14, FBXO45, CHD3, MMS22L, LUC7L3, MRPL43, RPL10A, CBX8, SRSF6, SEC22B, ZKSCAN2, RPL30, CCNC, MRPS34, REV3L, MRPS21, CAD, RPS19, ZNF326, RALGAPA2, CWC25, USP54, GTF3C4, APOBEC3B, PTPN11, TMED5, PI4KA, SRSF3, GTF3C3, GRB2, ZNF672, PUSL1, MVP, SERPINB12, RBBP6, MED27, PIGT, MTOR, UBAP2L, RPUSD4, CCDC9B, PPP2R1B, NOP56, HNRNPC, RPL34, MED7, MON2, BCORL1, SLFN11, PARP1, ZNF512B, HJURP, VPS11, MED30, TSC2, ZBTB45, PTCD3, TUBB4A, FASTKD2, DCAF8, PPP1R12B, ATP2C1, RPL7, CLK4, ASF1B, MACF1, GPRASP1, MRPS10, ZC3H3, MED10, TUBB3, RPS25, CEP44, MED23, CDC7, JUP, FNTA, KDM1A, CCAR1, EME1, MRPL49, SYF2, SPAG9, ZBTB21, MED29, MLLT11, HK1, TONSL, WDR45, PPHLN1, SRRM2, TTC27, TWNK, SRSF1, MRPL57, MRPL2, FOXK2, PPP1CB, SIPA1L1, MED22, DDX28, CLK1, C1QBP, BCKDHB, RPS16, NOP9, DPY19L4, UTP4, KIF7, RPL23, UBN1, NAV1, MADD, BRMS1, ATG2A, MRPL13, MRPS33, MED4, AHDC1, ADAMTS4, RPL11, DOT1L, LTN1, ACTR1A, HCFC1, FADS2, DYNLRB1, MRPL51, CNKSR2, RPS28, RBMX2, APLF, ZNF687, ZKSCAN8, POLR2C, TYK2, RPL21, PARD3, EMILIN1, RBM15, VMAC, PRDM10, ABCB6, MRPL47, EIF4A3, MRPL21, TDRD1, RPS8, DCTN3, MTA1, ZP1, ANAPC5, NOL3, TTC8, MED12, MAGOH, SPTLC2, KIF26A, NUBP2, TUBB6, NDUFS6, THRAP3, PPP1CA, SEMA3C, ZNF280C, PACRG, SCD, POLDIP3, TIMM50, PNPLA6, CHAF1B, PABPN1, CCDC12, RPS20, RPL13A, MATR3, ZNF644, PARP4, GNG2, NDUFA7, ATP6V0A1, WEE1, MVK, ZNF770, MRPL23, EIF4A1, NDUFB4, FBXO11, CEBPZ, DCTN2, GTF3C2, RPP30, TJP2, NEURL4, SNRPC, MDN1, TAF15, PIK3CB, CCDC77, MED15, ATR, ZNF146, NUDT21, ZNF48, TUBB, FRMD6, CHD9, ZKSCAN1, NLGN2, YJU2B, RALGAPB, PAICS, FBXO28, MED17, JPH1, ELP3, ENTR1, NHLRC2, CDK19, SART3, MRPL20, MED13, NPHP4, GPATCH11, MLLT6, RCN2, ADNP, PRAME, SLC13A1, MACO1, PPIL2, MRPS28, ACIN1, STX5, TASOR, MAPT, KLHL12, RABL3, DCTN4, MRPS5, TRMT2A, THOC1, PIGS, APTX, REPIN1, MSH6, MRPL50, GAB2, MED28, DACT3, USP11, ZNF664, MRPS7, MTREX, RNF5, SRSF12, ZC3H11A, CAMK2G, MRPS25, DAP3, MAP3K13, ERLIN1, ARB2A, MYBBP1A, SINHCAF, BCLAF1, AGFG1, AIFM1, ARPP19, MRPS15, STMN3, PHC1, TMEM119, LSM8, KIDINS220, CSNK1A1, MRPS26, SUDS3, PHF14, FAR2, LENG1, CRYZ, CSNK2B, KATNAL2, CANX, ZNF597, XRCC4, PPP2R1A, CBX3, UBE3C, POLR3A, ZSCAN29, SMG7, MRPL30, SPEN, TASOR2, SERBP1, MYO18A, CHAMP1, MRPS35, MRPL9, ZNF592, MRPS12, POLR2B, CSNK1E, ASPM, MRPL17, H4C1, MRPS23, RICTOR, ZNF428, SRSF5, CEP131, AHNAK, THOC2, MED13L, ASH1L, HDAC1, CIAO2B, KRIT1, RPS21, TEX10, TMEM165, FUBP3, TUBB4B, THEM6, CHCHD4, MBD2, PPP2R2A, MSH3, NOP16, ACTR10, PWWP2A, MTA2, THOC5, MRPS9, XPO5, CDC40, MMS19, KIF3A, IQSEC1, POC1A, SCMH1, SRSF9, TRIM28, ACTBL2, KCTD10, RBBP4, MCM6, MRPL15, POLE, CNTRL, PYGO2, ZC3H13, RPS2, ELP1, RBM26, REEP3, ERCC6, NCBP3, DCTN1, DHX36, PIK3R1, STMN1, MRPL11, RPS3, RUVBL1, ATP6V0D1, FMR1, TRIM46, FAM32A, MRPL24, GPATCH1, TRA2B, POP1, CEP135, UBN2, MAPKAP1, NDE1, SURF4, ANKHD1, RPS19BP1, PNMA2, SH3BGRL2, MRPS24, XRCC6, DHX40, MED19, RBM8A, MED26, DDX51, NKAP, AKAP13, CHD4, H3C15, CCDC9, IFT172, ZNF574, CHD8, MCM7, CKAP2L, B3GAT3, KCTD16, ZZEF1, NFIB, CEP170, ZNF462, MED18, GFOD2, ABCD3, CUL7, SSBP1, FKBP8, DDX41, MRPS27, AP1M1, HNRNPL, FXR1, PLEKHH3, FAM13C, SEC61A1, THOC6, NET1, P4HA2, MED31, CDK8, SMAD3, RPL27, TAOK1, MCM10, ZNF629, NOL8, RBM7, RPGRIP1L, UTP15, PIK3CA, HERC2, CSNK2A2, PAXX, SLC30A7, SNRPD1, PPIL4, SLTM, SV2A, NUMA1, CBX4, ISCU, FBRS, CDC23, ITPR2, PHF20L1, SPICE1, CHTOP, COX5A, RBM27, ATP7A, MED16, USP9X, IQGAP3, PIGK, RBM14, RALY, MED25, SLC30A6, SAP30, NUDCD3, RPSA, FRMD4B, GAB1, NR0B1, SCD5, CEP78, ING2, MAP7D1, KIF23, MED21, ERH, RPS5, CCNT1, STX16, PRMT1, ANGPTL2, SUPT4H1, SIN3A, CDC16, NHSL2, BCOR, TCEAL1, ZNF646, EHMT2, MED20, DSP, WTAP, RACK1, FANCD2, LZTS2, CIBAR1, VAMP5, SUGP2, MRPL41, TUBB2B, ASF1A, GTF2F1, PPIE, ARID4A, KLHL13, MSANTD3, APOBEC3F, ARHGEF40, DNAJA3, AGPAT4, NBEA, EML5, ZNF532, RPL15, PIK3R2, MRPS16, NCOA5, CEPT1, LIG4, MARK3, WDR11, MYCBP2, BOP1, SNRNP70, CUL3, ANKRD40, UPF1, MRPS14, HACD3, CCDC177, ZNF292, CTSB, HTATSF1, AP2M1, DDX21, STAU1, MTERF3, PHC2, THADA, SAR1A, KIAA1958, CEP128, ANAPC10, TFB2M, MRPS22, TFAP2B, HACL2, ZBTB9, ZMYM2, GADD45GIP1, SNRPB, GMCL1, ZC3H18, NCBP1, MRPL58, RCBTB1, EBP, LONP1, IGBP1, POLR2L, TUBAL3, SNRPE, FAM111B, LARP1, NCBP2, CLK3, CENPA, HASPIN, ESS2, SRSF4, NDUFAF7, RAD50, CPNE8, RPS18, FLNC, DNA2, SCML2, BRMS1L, MED12L, KBTBD7, VEZF1, CHCHD1, DNAJA2, SAP30L, PHC3, GREB1, ATN1, RAI1, LZTS1, FOXK1, PKP4, DDX24, BAZ2B, BUD13, ZMYND8, PROS1

Column: 41564_2025_2068_MOESM6_ESM.xlsx-2_-_VZV-host_interactions-Host_prey_gene_name_-_alternative
Genes (897): LSM2, FOXK2, PRAME, MRPL39, EPM2AIP1, PLEKHH3, NUDCD3, NDE1, SRSF4, RPL6, RPS21, HNRNPL, FYTTD1, SEC22B, ATP7A, STMN1, SYF2, KANK2, ENO2, MRPS15, NCBP1, SPEN, HACL2, THOC6, SV2A, ZNF704, MRPL47, TUBA1B, DHX40, TANC2, MPRIP, MTREX, MTERF3, PRKDC, MRPS34, PSMB5, ATP6V0A1, DHX36, CLK1, ASPM, SNRPC, ANAPC1, KIDINS220, ZKSCAN1, SYNPO, RBM14, SPTY2D1, MRPS12, CHAF1B, MED9, POLR3A, PARP1, NKAP, LZTS1, WEE1, MRPL45, PKP1, GNG2, CWC25, ACTR10, NOP56, PYGO2, RPP30, ABCB6, MED27, DACT3, TASOR2, NDUFB4, TEX10, PPP2CB, MRPL11, PAXX, CDK2AP1, RPS19BP1, DHX30, NHEJ1, TAF1C, CEP44, FASTKD2, RBMS1, MED12L, KCTD16, SPICE1, NUMA1, MRPS23, PRSS12, ZZEF1, SNRPG, PTPN11, PNMA2, MRPS27, HDAC1, LTN1, RALGAPB, ELP1, ZEB1, SNRPD3, MCM4, ANGPTL2, BUD13, MRPL50, ARB2A, ZNF48, CSNK2B, PHF14, KLHL22, SNRPD1, TUBA1A, FXR2, DDX54, CCDC9B, RAI1, ZC3H14, MSH6, RBBP4, PPP2CA, DOT1L, SERBP1, DDX28, RCC1L, FBRS, SPIN2B, ZC3H11A, MBD2, MACF1, THOC5, SART3, ENTR1, SCD5, APTX, MRPL20, THAP12, ZMYM3, RABL3, LENG8, NT5E, SNRPE, P4HA2, PLEKHA6, SULF2, MED24, ZKSCAN8, S100A9, CEP78, KIF4A, FMR1, STOML2, PPIL4, MED30, SCAI, C1orf35, GTF3C6, CRYZ, TAF15, TYMS, SMARCA5, FXR1, ZNF512, XPO5, SCML2, DCAF8, RPS27A, RPS5, JPH1, APLF, YWHAQ, MRPL17, RPL10A, NCOA5, PPIG, CHTOP, ZBTB21, IFT172, UBN1, ING2, MOV10, REV3L, CHD3, SOAT1, MRPS24, H3C15, RPL30, HMG20A, MRPS18C, NOP9, ARPP19, GLYR1, TRIO, CNTRL, CUL7, MRPL42, RPS20, EME1, SH3BGRL2, CCDC12, MRPS14, MTA2, CNKSR2, PPP1CB, RAD50, NPHP4, MDN1, MRPS35, BAHCC1, GTF3C1, TUBB4B, HTATSF1, KLHL13, TCEAL1, DCAF13, THOC1, TUBB2A, NCBP2, ZNF146, CDK8, UBXN7, TFB2M, PARP4, HIRA, CHCHD1, KRIT1, THEM6, ZNF280D, MPHOSPH8, COX5A, UTP15, CBX1, UBAP2L, SUDS3, RBMX2, MSH3, UTP14A, UBN2, SLC30A6, MRPS11, MRPL15, BCKDHB, PPP2R1B, CCNT1, MRPL43, RCOR2, DPY19L4, WTAP, GLUD1, MED1, GPRASP1, HDGFL2, MRPS5, KDM6B, SCD, DSP, PCM1, DCTN2, CENPA, SRRM1, RPS28, SPAG9, ASH2L, HERC2, MED31, KIF3A, CCAR1, CHAMP1, CUL3, TTC8, NKIRAS2, TRIM28, SRSF7, HASPIN, MRPL41, PROS1, LENG1, RALGAPA2, CCDC86, MED13L, VEZF1, H2AC21, TASOR, ZNF428, EMILIN1, HDAC2, EIF1AX, SECISBP2, HSPA1A, ZNF512B, ASH1L, SIPA1L2, B3GAT3, NHSL2, DYNC2I1, RPS3, TFAP2B, BET1, DDX24, TRA2B, ANAPC4, MED21, FOXK1, MED15, RPL21, RPS2, CBLL1, MRPS33, ARID4A, RBX1, FNTA, REEP3, SAR1A, ZNF770, CDC23, ZNF292, RPS14, TYK2, DNAJC16, CPNE8, TUBB4A, ABR, PDLIM5, FRMD4B, MED16, NDUFA8, STMN3, RRP1B, DDX41, SRSF3, FRMD3, CSNK2A2, MED18, MRPL13, MRPS22, FAM13C, ARHGEF28, MCM2, GATAD2B, MRPS16, MRPL52, CCDC77, SIGMAR1, KIFAP3, VAMP5, CHD9, TBC1D8, FAR2, CHD4, ANKRD40, XRCC4, DAP3, GPATCH1, CCNC, ZBTB9, PHC2, ACTBL2, MLLT6, NF2, FBXO28, NHLRC2, CWC22, ZBTB1, MYO18A, PAICS, SCMH1, DNAJA2, RICTOR, MCM6, CSNK1E, MAP2, CIAO2B, PPP2R2D, KLHL26, ZNF462, MED8, ING1, SUGP2, RBM7, TJP2, UNC50, POGZ, RALY, SLC13A1, SRRM2, BOP1, ASF1B, CEPT1, MRPS10, BAZ2B, CDC40, MRPL58, RNPC3, CBX3, MRPL2, PHC3, KDM7A, FANCI, DDX21, DLD, PKP4, RPSA, MRPL4, ALYREF, VCP, ZNF592, NET1, ERH, SRSF1, SNIP1, CDC26, SLFN11, HJURP, CIBAR1, ZMYND8, POLR2C, SENP3, POP1, POLRMT, ATR, SUPT4H1, APOBEC3B, ARHGEF40, TRIM37, SREK1, SRSF2, VMAC, CDK19, BCLAF3, AMER1, MRPL24, THRAP3, ATP7B, CAMK2D, ZNF397, SRSF6, TRIM46, TRAF7, ADAMTS4, PABPN1, CEP135, BMI1, EBP, SEC61A1, ZBTB45, RPUSD4, CABIN1, TUSC1, ATP2A2, SURF4, RBM26, GADD45GIP1, ZNF629, SAP130, NUBP2, ST7, PNMA1, MED4, SRSF8, CENPB, MRPL9, MRPL49, H3-7, ZNF326, RPL23, RING1, KATNAL2, PPP2R2C, MYL3, VPS11, MRPL1, NR0B1, MGA, CSNK2A1, CDC16, RUVBL1, ZMYM2, LIG4, RACK1, ATG2A, ELP3, CAD, MAP7D1, OSBPL3, MRPL18, CBX8, DDB1, PIK3CB, PPHLN1, RRP12, MVK, SLC39A7, MMS19, H4C1, FRMD6, RPS18, UPF1, MED25, MRPS18A, TRA2A, CLK4, MRPL23, PWWP2A, MKI67, PPP2R2A, MED6, WDR18, CCDC9, PACRG, GRAMD1A, MRPL30, RPL27, ERLIN1, MAP3K13, CDK4, GAB2, ATP2C1, LUC7L3, PC, EIF4A1, MATR3, MADD, PPP1R12B, MACO1, RNF2, KIF26A, NCBP3, EHMT2, ANKRD28, USP9X, MTA3, CHD8, FAM111B, IQSEC1, REPIN1, RPS8, MED28, LARP1, MED7, JUP, TONSL, ZNF574, URB2, CANX, MRPS7, POLE, CAP1, RPL13A, ASF1A, ATN1, RCBTB2, CHCHD4, RCBTB1, CEP170, TWNK, POLDIP3, GAB1, UBE3C, BCL11B, ZNF672, CEBPZ, TUBB3, MCM7, ZNF664, NOL9, LONP1, MED11, MRPS28, MRPS18B, PPIL2, AP1M1, GTF3C3, WDR47, ERLIN2, DCTN4, RBM15, NLGN2, RPL34, IQGAP3, ZNF646, MED10, NUDT21, AHNAK, KIF7, MRPL21, KPNA6, ADNP, HSPA6, ZC3H3, DECR1, MTOR, MAPKAP1, CCDC177, FUBP3, RPS16, RPL7, PI4KA, GTF2B, ANAPC10, TMEM119, GREB1, MLST8, STX12, MAPT, RPS25, RET, FLNC, HNRNPC, MRPL51, PCGF2, STAU1, MLLT10, RBMS3, WIZ, MBD3, SMAD3, RCN2, MRPS6, SPTLC2, PRP4K, GOLGB1, SIN3B, HK1, SERPINB12, ZSCAN29, FBXL16, MED13, NBEA, LZTS2, CDC7, RBM27, TUBB6, MRPL28, AIFM1, CNTN1, ERAL1, YJU2B, PPP2R1A, ABCD3, CBX4, TUBAL3, PIK3R3, ISCU, MRPL57, ZNF687, HCFC1, MLLT11, PHC1, HACD3, MAGOHB, PNPLA6, ZNF696, ARID4B, FBXO11, KIF23, ATP6V0D1, CEP131, APOBEC3F, MAGOH, DNAJA1, ZNF865, SNRPB, NEURL4, NDUFAF7, AP2M1, CBX5, DYNLRB1, DNAJC9, NOL8, ACTR1A, XRCC6, MMS22L, TRMT2A, URB1, DKC1, DCTN3, AHDC1, SINHCAF, NENF, SGPL1, CPSF6, IPO5, CTPS1, KDM5A, DCTN1, ZNF280C, RLF, MON2, USP11, ATM, APC, STX16, HPRT1, MRPL3, SATB1, CAMK2G, GPATCH11, DDX51, MRPL14, MED23, MARK3, HGF, SSBP1, RUVBL2, RPS12, POLR2L, ZP1, MYCBP2, PPP1CA, GTF3C5, MRPS25, USP54, MRPS31, ISY1, TMED5, PPIE, BCLAF1, MRPS17, RPS10, CPNE2, PIGS, GTF2F1, BRMS1L, C1QBP, TAF6L, WDR11, POP7, POLR2B, STX5, RPL15, CEP128, ZC3H18, SMG7, MRPL27, NOP16, PTCD3, TCP11L1, NXF1, MRPL44, AGPAT4, BRMS1, POC1A, NAV1, ZNF597, GTF3C4, SRSF12, THOC2, TUBB2B, KIAA1958, GTF3C2, TRIM24, SIN3A, MED17, DENND4C, SIPA1L1, LSM8, NFIB, MRPL38, MCM10, RNF5, SRSF9, SAP30, TRIM27, CTSB, ZC3H13, RPL11, DDX50, CRIPT, EML5, TFAP2D, CPEB4, TRIM41, DNAJA3, MED12, RBBP7, RBM8A, DOCK7, CKAP2L, STMN2, RNPS1, ANAPC7, MRPL22, THOC3, PRDM10, PRMT1, THOC7, AGFG1, SAP18, TEP1, SRSF10, MED20, NDUFV2, C12orf57, PELP1, UTP3, PIK3CA, ACIN1, EIF4A3, AKAP13, ESS2, TUBB, PIK3R1, ZKSCAN2, TCF20, MTA1, ANKHD1, RBM15B, CETN3, SUCLG1, SRRT, NDUFS6, NOL3, BCOR, RBBP6, MSANTD3, PIGT, MED14, MRPS26, ZNF219, TUBA4A, GFOD2, DHX35, TRPM3, MELK, FANCD2, PGAM5, SAP30L, BCORL1, TMEM165, UTP4, CCSER2, KDM2B, TSC2, RPL35A, MTCL2, RALGAPA1, PIGK, DNA2, KCTD10, EMD, THADA, WDR45, SRSF5, PHF20L1, EHMT1, FKBP8, SLTM, MAP4K3, KDM1A, ZNF532, GRB2, RPL4, SLC30A7, PARD3, ERCC6L, GMCL1, MVP, TPD52L2, MRPS9, DENND4A, ZNF644, ZNG1A, PIK3R2, SNRNP70, MED29, TAOK1, LIN7C, TIMM50, CLK3, FADS2, RPS19, FAM32A, CHP1, PUSL1, KIF3C, ANAPC5, MED19, VGF, KLHL12, MYBBP1A, FBXO45, MRPS21, KBTBD7, RPGRIP1L, ZNF318, SEMA3C, GATAD2A, CSNK1A1, NDUFA7, MRPS2, MED22, MARK2, IGBP1, CDC27, TDRD1, CLASP1, CLK2, TTC27, ITPR2, POLR3B, ERCC6, MED26

Column: 41564_2025_2068_MOESM8_ESM.xlsx-3_-_Interactomes_NPHP4_WT-S862N-gene_names
Genes (1350): TUBB2B, ESCO2, CDC50A, RNMT, NUP214, GAP43, STIP1, CCDC47, CMBL, FBL, LSM14B, NR0B1, HDHD5, SACM1L, WDR81, HJURP, RBM14, BZW1, ATP5F1A, ARID2, GPATCH1, SFPQ, RNF2, ZC3H11A, CHD7, HNRNPAB, ZC3H3, RNPS1, MTR, NUP155, AGK, POM121C, EIF3B, ANAPC10, CGAS, POLR2C, HAX1, HIBCH, ATP5ME, HSP90AB1, SNX18, AFG2A, RPS28, NSDHL, HDGFL2, DROSHA, PRDX2, CD99, CNOT1, VPS18, IPO7, BAG5, MRM1, PTPN1, NCAPD3, RBM27, SF3B2, GSPT1, TMEM126A, POLR2E, PPIG, VPS39, PCBP2, NELFA, ELMOD2, ATP2A2, DAD1, WDR6, ANAPC5, ERLIN1, CAMLG, NUP88, MTCL2, SPTAN1, BCS1L, ZNF281, RAB10, SRSF10, CHD4, ZC3HAV1, PPIB, VGF, EMILIN1, PITPNB, RPL12, NDC1, INTS13, EIF2B2, NKAP, APMAP, ISY1, DCUN1D5, ZC3H18, RPL31, RARS2, POLR2B, CLASP1, SRP72, TRA2A, NSUN5, EP400, DDX23, KIF26A, PARD3, TIMM44, HUWE1, SLC25A4, CDK9, HACD3, MAGED2, HSPH1, RPL23, RAB21, UFL1, RBBP6, DNAJA2, RPL13, EFTUD2, EI24, NDUFA7, RAB3GAP2, SSR1, C2CD2L, FIP1L1, SERBP1, EHMT2, CWF19L2, CPSF7, RRP12, RPN1, NDUFS1, PRPH, AKAP8L, TOMM70, PRDX4, TPM3, SLC25A5, CISD1, ATXN10, MTA1, FASTKD4, UHRF1, VAPA, PROX1, SNRPD3, NELFB, CCAR1, APC, IGF2BP3, CKAP4, ZNF536, CAMK4, DCTN1, EIF3G, SF3A3, ITPR1, RFC4, YLPM1, PAICS, PRPF38B, LMNA, CTNND1, ZMYM4, HSD17B12, EIF3A, PSMC3, COX4I1, FXR1, SLC25A22, RALY, RPS2, EIF2B5, ITGB1, CCT2, RAB2A, GTF3C1, OCIAD1, DYNC1LI2, USP36, PSMD3, TRIM28, AIP, YWHAZ, TAF2, CCDC12, HNRNPF, CHCHD3, CD47, CDC5L, HSPB1, CPSF4, KLC2, PPP6R3, CIRBP, SLC7A5, GNAO1, HAND1, DIMT1, SLC1A5, SRSF2, TOR1AIP2, CPSF2, RAB1A, DDOST, UTP14A, MTUS1, ALYREF, AMER1, RANBP2, SRRM2, TUBB4B, TPD52L2, MLLT11, XRCC5, SRSF1, IQGAP1, ERP44, PLIN2, TBCD, TST, POR, TOR1AIP1, MAP2, HAUS8, U2AF1, VPS11, PSMD13, PSMC1, EIF2B3, RRM1, SNRNP200, HMGCR, DOCK7, ATP5PF, SPTBN1, FASN, XRCC6, NPHP1, SCAF8, PHF5A, SAMD1, MGA, DDX5, KAT2A, DCD, NDUFA13, SF1, DNAJB1, DNAJC5, ARFGAP1, AFG3L2, HSPA5, STXBP1, SAFB2, SNRPB2, IGSF3, SF3B5, AHDC1, AP3D1, PDIA6, RPS17, HSD17B7, NES, AKAP1, ATAD3A, NDUFA8, RBM33, TAF6L, SDHB, SMARCE1, DPYSL2, CDH2, MDN1, ATP13A1, IMPDH2, IMMT, CHEK1, RBMX2, TTC8, SYNCRIP, LANCL1, LIN7C, GRPEL1, SERPINH1, CLTC, GNAS, SRP54, ADAR, SEC22B, H4C1, AP2B1, LMAN2, CADM1, SUMO1, PUM1, LMNB1, PPID, STAU1, NUFIP2, POGZ, IPO9, DEK, ZMYND8, IPO5, GATAD2B, DNAJC7, RRP1B, LBR, POLR1E, ARHGEF7, KPNA2, PRPF4, PRPF8, CEP85, CNOT2, MCM3, ZFR, TGOLN2, HSPA9, PSMD12, PSMC4, ATP1B1, TMEM109, UQCRC2, EIF3H, ANAPC7, PFDN6, STEEP1, CBX6, BANF1, DDX52, CHP1, KARS1, ETV6, MTA2, CWC25, ARMCX4, LGALS3BP, ATP6V1H, ORC6, PIGS, PSMC2, BUB3, TAF4, CDC16, TCF12, SURF4, CCT3, HNRNPL, TUBB, CBX2, LRRC59, CBX5, TMX4, BRD2, GTF3C4, SPCS3, MTREX, MDC1, SCAF4, SMARCA5, RCOR2, DPYSL3, FKBP8, VAC14, PSMD11, RPS11, HADHA, KIF18B, MYBBP1A, DNAJC19, KIF2A, FAM120A, PRDX3, N4BP2, CTPS1, GTF3C5, CAND1, TM9SF3, RPS9, PJA2, ADRM1, COPG1, SPCS2, SRPRB, RTN1, COQ5, DHRS7, ACADM, VDAC1, MCM5, PRDX1, PSMD4, OPA1, CBX4, RPL10, RTN4, CUX1, NFIB, H1-5, ZFHX4, PRRC2C, TARS2, NDUFAF4, NUSAP1, WDR48, PPP1CA, ELP1, ELAVL4, PATZ1, BAG2, AURKB, SART1, DDX46, B2M, ABCB7, SNX27, B3GAT3, PSMD7, SSR3, USP7, SLC3A2, SARNP, PCMTD2, RUVBL1, PPAT, ANAPC1, SNRPA1, KIF26B, DPYSL5, KHDRBS1, ZNF609, POLDIP3, USP39, SUN2, TSPO, TAF15, TSG101, NAPA, HAND2, VCP, RARS1, SMC1A, RNF214, MPZL1, EDC4, MCM7, RBM39, DDX21, PSIP1, NCLN, LZTS2, NCAPG, MCM4, TP53I11, SGTA, LETM1, VWA8, NUDT21, GART, XPO7, SH3GL1, PCNA, INTS12, SMARCD1, IK, RPS8, MRPL37, MCM10, TMED10, BZW2, EIF3D, NCOA5, HNRNPM, MPDU1, PIMREG, SPTLC1, MRPL50, MRPS7, NOLC1, WIZ, HNRNPA3, TNPO1, WDR83, NOP14, TAF10, BCL11A, SMC2, MACROH2A1, RHOB, RPL15, TRA2B, NUP50, BCAP31, HNRNPH1, RAN, PPP6C, SRP14, ARHGEF2, LMNB2, RPL34, H1-2, KATNA1, CACTIN, PHOX2B, ALDH1L2, STX7, MKI67, INTS6, PDIA3, HMOX2, HSP90B1, RPS25, CORO1C, MLST8, HNRNPDL, SRPRA, MRPL3, FAM76B, ZCCHC17, CD2BP2, MAP7D1, TRRAP, LSS, PRPF6, SF3B3, PPIL1, RPL18A, TMED9, TMCO1, KANK2, RPL11, BCL2L13, NUP160, RO60, FLOT2, AUP1, UPF1, CANX, MRPS10, HDAC2, NUP210, KTN1, SLIRP, RPL4, RCN3, MAB21L2, MECP2, TMX1, TRIR, CFL1, DCAKD, LUC7L, LARP4B, SUB1, MRPL41, TUFM, VEZF1, MEN1, MRPS35, ATP5PO, TMEM214, GAPDH, HNRNPU, ALDH1B1, RAB1B, NUP43, MRPL12, TMPO, ATP1A1, ACIN1, EHMT1, MTCH2, ARVCF, SF3B1, FLNA, EIF3F, NEFM, PRRC2A, DHX9, PDS5A, PFDN2, PDIA4, RCOR3, CERS2, ZNF462, U2SURP, SYT1, RPL6, GRB2, YWHAH, MRPS27, PTBP1, BSG, PSME3, DNAJC10, PLBD2, AKAP8, RSRC2, CD276, KDM1A, CCAR2, RTCB, ESYT2, RPS24, CPSF3, RFC3, MRE11, LYN, CHD6, PCBP1, RPL3, SNU13, VPS35, CAPRIN1, PUF60, DARS1, HOOK3, MAZ, GNG5, PES1, SCAMP3, TUBB4A, UBR5, EEF2, WARS2, SCAMP1, CHTOP, VAMP4, ZNF638, PGAM5, GLS, PFKM, EARS2, RAVER1, BAG3, GATAD2A, DCLK1, TH, WDR35, AIFM1, PNMA2, SCARB2, ADNP, MYO1B, MATR3, NAV1, RPS6, STUB1, TCF4, YBX1, EIF4A3, DLAT, SLC30A9, ATP2C1, TFB2M, ZNF512, TCP1, COPB2, NDUFA10, NDUFS3, RPS15A, GNA13, ACSL3, MYEF2, HAUS6, TMEM258, NNT, SF3A1, PFKP, ASPH, STAU2, ALDH18A1, ZNF326, SRRT, PARS2, DAP3, NDUFV2, TRMT10C, GEMIN5, LDHA, ARHGAP32, RBM26, HNRNPK, DDX1, PSMC6, TCP11L1, HLTF, MRPS5, MTDH, SGPL1, UTP20, RPL35, SLTM, ARL6IP4, RP9, RBM25, RSL1D1, RPS3, DPM1, CDKN2AIP, RPS3A, CLPX, GPD2, EIF4G1, AQR, LARP7, DNAJA3, ATP5F1B, ANKRD44, IKBIP, COPA, FYTTD1, RUFY3, DHX15, GPATCH8, HADHB, PTDSS2, STT3A, PGRMC2, SEC63, SNRNP70, GOLIM4, NUP98, CRNKL1, RPL23A, RBM22, CEP44, SLC25A6, SORL1, TMOD1, ATP5MG, BAX, RFC5, PRP4K, WDR33, DUT, PI4K2A, TPX2, VIM, RUVBL2, PCMT1, PLAA, AGPS, SQLE, DDX24, SMU1, RIF1, CNTN1, STRBP, NUMA1, MORF4L2, SFSWAP, PKM, NDUFV1, MLEC, SRP68, PCM1, UMPS, MAP7, RRBP1, SCAF11, STOML2, RPS4X, SLC25A11, CRMP1, OGT, SLC25A3, LUC7L3, HMGA1, GSTP1, NUDC, MSH6, GTF2I, ASPM, ARCN1, PSMC5, NPHP4, ATL2, RPL7, RPS23, DECR1, ARGLU1, ACACA, COXFA4, SYNPO2, NEFL, PSMD9, GEMIN4, NDUFAF2, HNRNPA2B1, YTHDF2, CKAP2, REC8, RPS27, DDX6, NOP53, HNRNPA0, SNRPD1, NASP, LARP1, NSF, CLCC1, RBM17, TRABD, SNAP25, ACAD9, ERGIC3, INSM2, TRIM21, ADD1, ZBTB21, RPS21, LIG3, TFG, GBA1, DDB1, DUSP11, UBAP2L, NUP107, INA, SLC25A24, AHCY, FAM20B, SREK1IP1, ZNF207, RPL7L1, SMARCA4, NCAPH, SRSF7, TCERG1, DCAF7, HNRNPH3, ZNF512B, SUGP1, SPC24, SATB1, HELZ, CPSF1, SEC61G, GDAP1, DDX42, INTS14, MARCKS, PRKCSH, RSRC1, DHX36, NUP35, STMN2, PEG10, PHOX2A, RPSA, ZRANB2, KIF22, CYB5A, RPGRIP1L, RPL24, KIF21A, FADS2, YWHAG, DNAJB11, KIF5B, HSPA8, TOP1, RAB6A, CTTN, HNRNPH2, PRKDC, CEP97, DBN1, WDR11, NBAS, YME1L1, IDH2, UBR4, TCOF1, SFXN1, MRPL11, CNP, WDR26, EIF3E, GPAT4, HSP90AA1, CTBP1, SH3GLB1, TMEM119, ARHGEF28, CDC40, PRPF38A, CYB5B, CNN3, LONP1, ITM2C, TMEM33, RFC2, CDC27, FUNDC2, TRMT2A, SNW1, EIF4A1, NOP58, PTRH2, HSPA4, OSBPL3, ZGPAT, SCPEP1, CEND1, LARS1, AKAP12, ALG1, CAD, SF3B6, PTGES2, ACSL1, LUC7L2, CSDE1, HACL2, MRPS23, HMG20B, ELOB, LMAN1, KLC1, RTRAF, ANKHD1, SYF2, MRPL9, PPP2R5E, MFAP1, EML5, PRRC2B, MXRA7, PSMD6, RPS7, MEX3A, LRPPRC, PHB2, RPS16, ZNF318, NDUFS2, EEF1G, GDPD1, P4HB, ALDH3A2, PHB1, SMARCC2, RPL7A, NAP1L1, CUL3, CLTA, UGGT1, MRPS6, NIPSNAP1, SMARCD2, SAFB, HM13, CD44, RBM15, SNRNP27, PFN2, MIA3, DLST, RPL38, KIF20A, CCT7, PSMD1, SRRM1, MTCL3, PI4KA, DDR2, RCC2, PLK1, PHC2, TFAM, DNAJB12, HCFC1, EEF1D, CNOT9, ATXN2L, DNAJC13, RPS14, EMC2, GNG2, TFAP2B, NUP153, ESYT1, RCOR1, SYMPK, PPP1R10, RPL18, GPRIN1, YWHAB, TECR, SEC16A, RABL3, APOO, EPRS1, STRAP, QSOX2, PYCR1, EIF4B, PELO, SLC4A1AP, MAGED1, NAP1L4, DPYSL4, PHGDH, L1CAM, SKP1, APP, NSUN2, H1-10, ENY2, SRSF9, JPH1, WDR59, HSD17B11, FKBP5, GTF3C2, DYNC1LI1, VPS33A, RDH11, NDUFB10, CCT4, SRCIN1, RAI1, GATA3, SENP1, NUP205, PRPF40A, C1orf35, XRN1, ATP5F1C, FUS, RAB8A, CIZ1, ALCAM, ATP5F1D, AHCTF1, TUBB3, PPFIBP1, EIF3I, SRSF11, RAB7A, GTPBP6, ENO1, KHSRP, DHODH, NCAM1, SRM, SNRPF, SRRM3, NDUFA5, GNAI3, CCNK, PREB, HSD17B4, NHSL2, BUD13, ATL3, DNM1L, ZMPSTE24, CDK12, DHX8, PLRG1, PARP1, RBM28, COPE, SV2A, MRPL24, USP11, RANGAP1, EML4, TMED4, ZC3H14, RBBP7, PRPF31, ERH, GNG12, DMAP1, XRN2, RPS15, GOLM1, EIF2B4, RPS12, VPS16, COPB1, NKAPD1, NUP133, DDX20, RPL19, ERLIN2, SCFD1, ADISSP, VDAC2, DDX17, SCARB1, RPL28, SRSF6, ZMYM2, ACLY, AIMP1, SQSTM1, DCX, PPM1G, XPO1, NPM3, CCNT1, ILF2, POLR1A, GPATCH11, SSR4, EXOC2, SUGT1, GPR50, SRSF3, ATP5PD, ATXN2, RPL27, MRPL47, STX10, CBX8, CLPB, RPS19, NCAPH2, RAB5C, FRMD4B, SDHA, TDRD1, THRAP3, CEP170, GTF3C3, OSBPL8, NDUFA9, SON, PLEKHA6, SNAP23, CPD, MTHFD2, CTNNB1, EIF3L, RPS4Y1, PRPF3, TMEM41B, YWHAE, ELAVL2, TIMM50, PPIH, RPS19BP1, FAR1, RPLP2, EIF4G2, CTNNA1, NOP56, MCAM, DHCR7, EWSR1, SF3B4, VAT1, TFIP11, MOGS, MACROH2A2, PSPC1, ATP5PB, GPHN, EIF2S1, HELLS, PRPF19, VARS1, RBBP4, FTH1, TFRC, IGF2R, GANAB, GET4, ELOC, PSMD14, DDX41, MAP7D2, FUBP3, SREK1, CCDC88A, BCAS2, ZNF629, TXN, DNAJC8, CELF1, CAPZB, INTS10, HSPD1, HNRNPR, CENPF, TRIP13, NUP93, RAB14, PPP2R1A, UBE2I, RER1, GADD45GIP1, RAD50, RBMX, COX5B, NTPCR, ARHGAP6, HMG20A, ZNF775, RBM10, RBM8A, AGAP1, EBP, TCAF1, CKAP5, PRXL2A, TPD52, BNIP1, RBM20, MYL6, POLRMT, NDUFA6, EMC1, LDHB, DNM2, CCT8, NSFL1C, CYB5R3, CSE1L, MAP4, RPAP3, NACA, SMARCC1, PRKAR1A, DHX33, AHSA1, CISD2, DDX28, MTHFD1, SHMT2, NONO, ILF3, PPP6R1, TBX2, RPN2, YWHAQ, SMC4, UGDH, RFC1, CPSF6, CEP78, PRR3, MRPS9, RCN2, NEFH, GCN1, RPL8, CBX3, PNISR, GATA2, EMD, KPNB1, RPS18, MCCC2, ZNF768, XAB2, ARAP3, CUL5, LCLAT1, IARS1, VDAC3, SLC25A13, KIFC1, WDR18, DHCR24, ERAL1, ELAVL3, ZW10, ATP1B3, L2HGDH, MYCN, CHERP, NFIX, CDK13, SLC29A1, PSMD2, GOLGA2, SNRPD2, RPS13, CSNK1E, PNN, CYP51A1, RBBP5, POLR2A, CCT5, TBL1XR1, SCD, NUCLEOLIN, BCOR, SF3A2, ARL8B, HNRNPUL1, SMC3, DNAJA1, TCF25, CCT6A, TTC1, MSI2, MTOR, PCID2, RACK1, POP1, SLC6A15, WDCP, LAMTOR1, RPS20, CALD1, PUM2, PGRMC1, TRAP1, PPP2R2A, NCAPD2, U2AF2, KMT2A, NPM1, STX12, NKRF, BASP1, PLIN3, EXOC4, TSLIG3A, PAXBP1, BCLAF1, GET3, MRPS22, MAP1B, VAPB, HSPA2, CAPZA2, TRMT1L, MADD, COX5A, FXYD6, SLC16A1, FANCI, GSE1, ATM, DYNC1H1, RIOX1, XPO5, SUGP2, DYNC1I2, ELAVL1, YTHDF1

Column: 41564_2025_2068_MOESM9_ESM.xlsx-2_-_Rare_variant_annotation-Gene_name
Genes (65): MED13, PPP1R12B, P4HA2, TSC2, ZNF318, TUT1, TRMT2A, GRAMD1A, ARHGEF40, MARK2, ZSCAN29, PKP1, BRMS1, PARD3, SUGP2, ACIN1, MED27, SPARC, STX5, MCM2, ZNF865, SNIP1, AHNAK, CHD8, WIZ, ZFHX4, APLF, RALGAPA2, LONP1, EME1, TPM1, DNA2, KDM6B, ANAPC4, SRSF4, SIPA1L2, POLR3A, SEMA3C, DDX41, TRIM28, DCTN2, EMILIN1, ISCU, ZBTB45, UBN2, SRSF5, ZNF592, GMCL1, MTA1, USP54, MTCL2, THADA, NPHP4, HERC2, DDX54, POLE, MELK, SGPL1, MYCBP2, CHAMP1, ABCB6, HIRA, CHD3, RAI1, RPGRIP1L

Column: 41564_2025_2068_MOESM11_ESM.xlsx-3_gRNA_target_sequences-Targeted_gene
Genes (106): THOC1, MRPS16, YRDC, FASTKD2, HGF, IFNGR1, ZNF532, DHX9, ZNF280D, ZNF397, SLC30A1, FRMD3, TYK2, MBD2, NUBP2, BRMS1L, KLHL13, FBXO11, ZBTB1, ING1, ABR, NDUFB4, BAHCC1, KLF16, ASF1A, REEP3, FBXL16, SIPA1L2, MPHOSPH8, LIG4, MSH3, PIK3R1, MED13, SUDS3, MYD88, CBFB, FAR2, MTERF3, SQSTM1, GPRASP1, UBN1, USP37, APLF, APOBEC3B, ZBTB9, PIK3CA, KIAA1958, AMER1, ING2, MRPS17, ARID4A, KCTD10, KCTD16, CENPA, SLC13A1, MED23, DPY19L4, FNTA, PUSL1, ERCC6L, SULF2, NPHP4, ASF1B, ZNF704, PAXX, SIN3A, SAP30L, CCDC177, UBN2, APC, EPM2AIP1, VKORC1, CHCHD1, GRAMD1A, SLFN14, VGF, ATP7A, SMAD3, NHEJ1, CLK1, CEP135, DENND4C, DENND4A, ARID4B, RPGRIP1L, PPP2R2C, CCNC, GAB1, SLBP, CNOT6, CDC34, PPP2R2D, ZNF592, KLHL12, CABIN1, GAB2, BRMS1, SIN3B, NAB2, KLHL22, TRAF7, SEMA3C, POC1A, CHD8, KLHL26, MRPS6
